Paper: PMC5896562 (part 44 of 67)
Gene lists read by software from the paper's tables and supplementary files (Rummagene). Names were converted to human gene symbols, whatever the organism studied; row order is not kept.

Column: NIHMS882515-supplement-Supp_Table_4.xlsx-GSEA_Genesets_Analyzed-SLC40A1
Caption: to annotate differentially enriched biological pathways (Fig. 2b, c, Extended Data Fig. 4, and **Supplementary Table 4a–f**)
Genes (692): AASDHPPT, ABCB6, ABCB8, ABCC5, ABCF1, ABL1, ACAD8, ACAT1, ACBD3, ACLY, ACOX3, ACTR1B, ACVR1, ADAM12, ADRA1A, ADRM1, AFF1, AGER, AGPAT5, AGRN, AHCY, AHCYL1, AHNAK, AIMP1, AK4, AKAP10, AKAP5, ALDH1B1, ALDH2, ALG6, ALKBH1, AMIGO2, AMMECR1, ANK3, ANKRD12, ANXA1, ANXA2, ANXA4, ANXA5, AP1G2, AP1M1, AP3M1, AP4B1, AP5S1, AP5Z1, APAF1, APBA3, APLP1, APOBEC3B, APOC2, APOLD1, APPBP2, ARF1, ARHGAP19, ARHGAP4, ARHGEF12, ARHGEF18, ARID1B, ARL6IP5, ARMC5, ASIC4, ASRGL1, ATP2A1, ATP2B1, ATP2C1, ATP5F1A, ATP5MC1, ATP6AP1, ATP6V1B2, ATXN1, ATXN10, AURKB, B4GALT6, BCAN, BCL2, BEX3, BIRC3, BIRC6, BKGD, BLM, BMPR1B, BNIP3L, BRCA2, BRD3OS, BRF1, BTG1, BUB3, C11orf68, C1QL1, C1R, C21orf91, CAB39L, CALM1, CALR, CAPN1, CASP3, CASP8AP2, CAV2, CBFB, CBX3, CBX4, CCDC149, CCDC150, CCNA2, CCNG2, CCT2, CCT7, CD2AP, CD47, CD55, CDC42EP1, CDK1, CDK5R1, CDK6, CDKL5, CDKN1B, CDKN2C, CDKN3, CDS1, CDV3, CECR2, CELF2, CENPF, CEP20, CERK, CFDP1, CHD1L, CHFR, CHMP1A, CISD1, CIZ1, CKLF, CKS1B, CLIC1, CLIP4, COL11A1, COMT, COX11, COX6C, CPNE3, CROT, CRYZ, CS, CSRP2, CTBS, CTNNBIP1, CTNND1, CTSA, CTSO, CUX1, CYB5A, CYB5R2, CYTL1, DCAF1, DDIT4, DDN, DDX28, DDX46, DDX49, DERL3, DHRS2, DIPK1A, DLC1, DNAJB1, DOHH, DPM1, DPM2, DPM3, DPYSL2, DSG2, DTYMK, DUSP16, DUSP5, DUSP9, DYNC1I1, DYNLT3, DYRK3, E2F6, ECD, ECT2, EDF1, EEA1, EED, EEF2K, EFEMP2, EHD4, EIF2B5, EIF3C, ELK4, EMC1, EMP3, ENG, ENPP1, ERCC3, ERCC4, ERRFI1, ETF1, ETFA, ETNK1, EXT1, FABP5, FAM110B, FAM111A, FAM131A, FAP, FASN, FASTKD3, FBL, FBLL1, FBXO46, FBXO5, FCGRT, FGD1, FGF12, FKBP5, FLOT2, FOS, FOSB, FOXO3, FOXO4, FRK, FSCN1, FSD1L, FURIN, FXN, FYN, GABARAPL2, GAMT, GAS1, GATAD2A, GBA2, GBP2, GDE1, GFOD1, GID8, GINS2, GLRX, GLRX2, GNAZ, GNG2, GNL1, GNPDA2, GPC3, GPX4, GRIK2, GRK3, GRK5, GRPEL1, GSK3B, GSTM3, GTF3C2, GTPBP10, GUCY1B1, GYPC, H1-2, H2BC12, H4C2, H4C3, HACD1, HDLBP, HES6, HEY1, HFE, HJURP, HLA-B, HLA-C, HMCN1, HMGCS1, HMOX1, HNRNPA1, HNRNPDL, HOOK2, HSPA4L, ICA1, ICAM2, ID3, IDH3A, IDNK, IFI35, IFI44, IFIT1, IFT43, IGF2R, IGFBP5, IKBKE, IL6R, ILK, IMMP2L, ING2, IPO4, IRF1, IRS2, ISCU, ITGA6, ITGB5, ITSN1, JAG1, KANK2, KAT6A, KATNB1, KBTBD6, KCMF1, KIF11, KIF23, KIF2A, KIF2C, KLHL24, KLHL26, KLHL5, KRIT1, LBR, LCP1, LDLRAD4, LEPROT, LHX6, LIFR, LMO4, LRIG1, LRP1, LRRC41, LTAP1, LUC7L3, LUM, LYN, MACC1, MAFG, MAGED1, MAL, MAN1C1, MAP3K20, MAP4K1, MAP4K2, MAPK8IP1, MAPKAPK3, MAPRE3, MARS2, MAT2B, MATN2, MBD4, MCM2, MCM4, MCTS1, MED21, MED27, MED31, MEIS2, METTL27, MFSD2A, MIA, MINDY1, MIS12, MKNK1, MMD, MMS19, MPRIP, MPZ, MPZL2, MREG, MRPL15, MRPL33, MRPL52, MRPS27, MRTFB, MT1E, MT2A, MTERF3, MTSS2, MXD1, MYBL2, MYC, MYH9, MYLK, MYLK4, MYO6, NAA16, NAA38, NAAA, NAP1L3, NASP, NAXD, NCAPG2, NCBP1, NCK1, NDRG1, NDUFA1, NDUFA2, NDUFC2, NDUFS4, NET1, NF1, NFKBIA, NFKBIB, NFKBIZ, NFS1, NKX3-1, NOAZFP, NOC3L, NOP14, NPAS2, NPC2, NPTN, NR2F1, NR4A2, NRBF2, NRIP1, NRP1, NUBP1, NUCKS1, NUMA1, NUP37, NUSAP1, NVL, OGA, OGFOD2, OGT, OSBP, OSBPL1A, OSER1, OSMR, OTUD4, P3H4, P4HA1, PABPC1, PABPC3, PACSIN2, PAFAH1B3, PAK1IP1, PARP4, PBX1, PCBD2, PCDH9, PCK2, PCOLCE, PDE3A, PDK2, PDK4, PDPN, PDS5A, PER2, PEX6, PFAS, PFKL, PGAP1, PGM1, PGRMC1, PHLDA2, PICALM, PICK1, PIGF, PIH1D1, PIK3C3, PIK3CD, PIK3R3, PLAA, PLAT, PLCL1, PLD6, PLEKHG2, PLEKHG3, PLIN2, PLK4, PLOD2, PLPP3, PMS1, PNMA2, PNN, POLE2, PPAT, PPIA, PPM1E, PPP1R15A, PPP1R8, PPP2R1A, PPP3CA, PREX1, PRIM2, PRKD3, PRMT7, PRNP, PROSER1, PRSS23, PRSS35, PSAT1, PSMA6, PSMC6, PSMD11, PSMD12, PSMD6, PSME1, PTPN3, PTPRD, PTPRE, PTPRF, PTPRM, QSOX2, RAB26, RAB38, RAB3B, RAB5A, RAB8B, RABAC1, RABGAP1, RAC1, RAD51, RAD54B, RASA1, RASAL2, RASSF5, RBAK, RBL1, RBM14, RBM15, RBM3, RBM34, RBPMS, RECK, RELA, REV3L, RHOB, RHOBTB3, RHPN1, RND3, RNF103, RNF113A, RNF144B, RNF149, RNF170, RNF19A, ROCK1, ROCK2, ROM1, RPL15, RPL22, RPL23, RPL26, RPL31, RPL36AL, RPL9, RPS20, RPS21, RPS27, RPS3, RPS3A, RPS6KA5, RRAGB, RRM1, RTN3, RXYLT1, S1PR2, SALL2, SAT1, SBNO1, SC5D, SCAF11, SCARB1, SCG5, SCN9A, SDC1, SDHD, SEC23A, SECISBP2L, SEMA5A, SEPSECS, SERBP1, SERINC3, SHARPIN, SHCBP1, SHQ1, SHROOM3, SKA2, SKAP2, SKP1, SLC12A6, SLC16A1, SLC19A1, SLC20A2, SLC25A1, SLC25A37, SLC25A4, SLC29A1, SLC2A3, SLC35A1, SLC38A2, SLC4A11, SLC5A3, SLC66A2, SMARCD1, SMCO4, SMIM8, SMPD1, SNF8, SNRNP70, SP100, SPATA33, SPDL1, SPINT1, SPIRE1, SPOCK1, SPON1, SPRED2, SPTLC2, SPTSSA, SRGAP2, SRI, SRSF1, SRSF11, SSB, SSBP2, ST3GAL2, ST3GAL6, STARD3, STIL, STK10, STK25, STK32B, STOM, STUB1, STX8, STXBP6, SUOX, SYNCRIP, SYNE1, TACC3, TAF1, TAF13, TAGLN, TAOK1, TCF12, TCF19, TEX264, TF, TFRC, TGFB3, TIA1, TICRR, TIMM13, TIPIN, TMEM109, TMEM144, TMEM14C, TMEM44, TMT1B, TMTC1, TNFAIP6, TNFRSF12A, TNFSF10, TNFSF12, TOB1, TOB2, TPM1, TPP1, TPP2, TRADD, TSC22D3, TSN, TSPAN8, TTLL7, TUBB4B, TUFT1, TXNL1, TXNL4A, U2AF1, UBA52, UBB, UBE2D2, UBE2E1, UBE2H, UBE2V2, UCHL1, UVRAG, VCP, VWF, WARS1, WASF1, WHR1, WSB1, WWP1, YBX3, YIPF1, YIPF2, YWHAH, ZBTB7B, ZC3H3, ZDHHC17, ZIC1, ZMYND11, ZNF157, ZNF395, ZNF518A, ZNF555, ZNF749, ZNG1A

Column: NIHMS882515-supplement-Supp_Table_4.xlsx-GSEA_Genesets_Analyzed-NME4
Caption: to annotate differentially enriched biological pathways (Fig. 2b, c, Extended Data Fig. 4, and **Supplementary Table 4a–f**)
Genes (689): AASS, ABCA2, ABCA3, ABCC5, ABI1, ABLIM3, ACAN, ACOT9, ACSL1, ACTN4, ACTR2, ACVR1, ADAM15, AFF4, AFTPH, AHR, AIDA, ALDH2, AMBRA1, ANKRA2, ANKRD6, ANP32A, ANXA4, ANXA5, APBA3, APEX1, APOC2, APOE, APP, APPL2, ARG2, ARHGAP35, ARHGDIB, ARID1A, ARL4A, ARMCX3, ASAP1, ATAD2B, ATG12, ATG3, ATP1A1, ATP2A2, ATP2B1, ATP5F1A, ATP5MC1, ATP5MC3, ATP6V0D1, ATP6V0E2, B3GALNT1, B3GNT2, B4GALNT1, B4GALT1, B4GALT7, BAMBI, BARD1, BCAN, BCL10, BCL11A, BCL2L12, BCL6, BHLHE41, BIRC5, BNIP3L, BRD2, BSCL2, BTBD10, BUB1, BYSL, C14orf119, C6orf136, C9orf85, CADM1, CADPS2, CALCOCO2, CANX, CAP2, CARF, CAT, CBX7, CCDC77, CCNB1, CCND1, CCT5, CD151, CDC25A, CDC50A, CDC6, CDH1, CDKN2A, CDKN2D, CDKN3, CDON, CENPA, CENPI, CEP170B, CEP57, CFAP97, CHAF1A, CHCHD5, CHUK, CIB1, CKS2, CLPX, CMAS, CNBP, COG7, COL3A1, COTL1, COX11, COX18, COX6C, COX7A2, CPE, CPSF7, CRADD, CREBBP, CRYL1, CTPS1, CTSB, CTSL, CXCR4, CYC1, CYTH1, DACH1, DCAF7, DCC, DDIT3, DDX19A, DDX19B, DDX21, DDX28, DEDD, DGKZ, DHX58, DIPK1A, DNAJA1, DNAJC27, DNAJC6, DOK1, DPM2, DPYSL3, DSCC1, DST, DUSP2, DUSP6, ECHS1, ECI1, EFHC1, EFTUD2, EGLN1, EGLN3, EHD1, EHD3, EIF2AK4, EIF3A, EIF3D, ELOVL6, EML2, EMP3, ENSA, EP300, EPB41, EPHA2, EPHB2, EPM2AIP1, ERCC8, ERF, ESCO2, EVPL, EZR, FAAH, FABP5, FABP7, FADS2, FANCD2, FARS2, FAT1, FBLIM1, FBP1, FERMT2, FGFR1, FHOD1, FIS1, FKBP14, FKBP4, FKBP9, FLII, FMO5, FOS, FOSL2, FRG1, FRMD3, FSCN1, FTL, FUOM, GABARAP, GABARAPL1, GADD45A, GADD45B, GALNT6, GAMT, GART, GAS7, GBP1, GCH1, GDNF, GEMIN2, GFPT2, GINS3, GJA1, GLIPR1L2, GMNN, GNAI2, GNL2, GNS, GOLIM4, GOSR1, GOSR2, GOT2, GPD2, GPNMB, GPS1, GRB10, GRINA, GSTK1, GSTM1, GYG2, H6PD, HAGH, HAX1, HCFC1R1, HCLS1, HEG1, HELLS, HEMK2, HERC1, HEXB, HK1, HLA-C, HLA-DRA, HMGCS1, HMMR, HMOX2, HNMT, HNRNPA3, HPS1, HSBP1, HSPA8, HSPA9, HSPG2, HTRA1, HUS1, HYAL1, ID2, ID3, IDH3B, IFI16, IFI44, IFIH1, IFITM1, IFT81, IGFBP5, IGSF3, IL20RA, ILF3, INPP5K, INSIG1, INTS2, IPPK, IRF1, IRS1, ISCA1, ISG20, ITCH, ITGA2, ITPR2, JAG1, JUN, JUNB, JUND, KATNA1, KATNB1, KCNK2, KCNK5, KCNN4, KCNS3, KDM1A, KHSRP, KIAA1191, KIF2C, KLHL21, KLHL29, KPNB1, KRIT1, LAMTOR2, LARGE2, LCAT, LDB1, LDHB, LDLR, LDLRAD4, LHX6, LIMA1, LMLN, LOX, LPAR2, LRCH4, LRP1, LRP8, LRRC41, LRRN3, LTB4R, MAG, MANF, MAP1A, MAP2K1, MAP2K3, MAP4K1, MAP7D1, MAPK14, MAPK3, MAPKAPK5, MAPRE1, MARK2, MBNL3, MCFD2, MCM10, MCM6, MCUB, MED12, MED13L, MED23, MEF2C, MEIS2, MEST, MFAP1, MFAP3L, MID1, MIPEP, MMD, MOGS, MPC2, MRPL18, MT1F, MTHFD1, MTHFD1L, MTRR, MVD, MXRA8, MYC, MYH10, MYO9A, NAA16, NAA25, NAGPA, NAMPT, NAP1L3, NBEAL2, NBN, NCAPH, NDEL1, NDST2, NDUFB9, NDUFS3, NDUFS8, NDUFV2, NEDD8, NEGR1, NFATC1, NFATC4, NFE2L2, NFIC, NFKB1, NFKBIA, NFKBIE, NFYB, NIFK, NIT1, NKAIN1, NLGN1, NLGN2, NLGN3, NME4, NMI, NMRK1, NOAZFP, NOCT, NOD2, NONO, NOP14, NOSIP, NOTCH2, NPC2, NPM1, NR2F2, NRIP3, NSMAF, NT5E, NUCKS1, NUDCD1, NUMA1, NUP155, NUP62CL, OCLN, ODC1, ODF2, OGG1, OSGIN1, OTUB1, OTUD5, OXLD1, P2RX5, P3H3, P3H4, PABPC1, PABPC4, PAK1, PAM, PATZ1, PAX8, PBX3, PBXIP1, PCBD2, PCSK6, PDAP1, PDE7A, PDGFA, PDSS2, PER1, PEX13, PEX14, PFDN6, PFKM, PFN1, PFN2, PIF1, PIH1D1, PIK3R1, PINK1, PKMYT1, PLEC, PLK2, PLK4, PLOD1, PML, PNKD, PNPLA8, POLB, POLD1, POLD3, POLE2, POPDC1, PPIG, PPM1A, PPME1, PPP1CC, PPP2R1B, PPP2R2A, PPP2R2C, PPP2R5A, PRAF2, PRC1, PRELID3B, PRKAA1, PRPF19, PRRX1, PRSS23, PSMD12, PSMD13, PSME2, PSMF1, PTPN2, PTPRE, PTTG1, PTTG1IP, PVR, QKI, QPRT, RAB27A, RAB5A, RABGEF1, RAD51, RALGPS2, RAMP2, RAP1GAP2, RARRES1, RBBP6, RBBP7, RBBP9, RBFOX2, RBM14, RBM17, RBM28, RBM5, RBMS1, RDH11, REPIN1, REX1BD, RGS10, RHOB, RHOBTB3, RIF1, RIT1, RNASEL, RND3, RNF11, RPF1, RPL17, RPL22, RPL38, RPL8, RPS27A, RPS3A, RPS6KA1, RRAGC, RRAS, RRBP1, RRM2, RRS1, RSRC2, RTKN2, RTN3, S100A11, S100A13, S100B, SALL4, SCARA3, SCOC, SDC4, SDF2L1, SDHA, SEC24B, SEC61G, SELENOI, SELENOT, SERINC3, SERPINF1, SF1, SHBG, SHC2, SHMT1, SIKE1, SKA3, SKI, SKIC3, SKIL, SLC11A2, SLC12A2, SLC1A5, SLC25A1, SLC30A4, SLC36A1, SLC38A2, SLC39A14, SLC6A6, SLC6A9, SLC7A2, SLC7A6, SLIT2, SLU7, SMAD3, SMAD7, SMARCA2, SMPDL3A, SNAP23, SNTA1, SNTB1, SOAT1, SOCS5, SORL1, SOS1, SOX4, SOX6, SP1, SPC25, SPP1, SPRED1, SPTAN1, SQLE, SQSTM1, SRD5A1, SRI, SRRM2, SSPN, STEAP3, STIP1, STK3, STK36, STK38, STK38L, STRBP, SUB1, SUGCT, SUPT20H, SUSD6, SYF2, SYNJ1, SYNJ2, TACC1, TADA3, TAF4, TANK, TAP2, TBC1D13, TBC1D9, TCEA1, TCEAL8, TCF3, TCP1, TDP2, TDRD7, TESK1, TFB1M, THOC1, TIMM10, TIMP2, TIPIN, TMED3, TMEM135, TMEM154, TMX1, TNC, TNFRSF14, TP53BP2, TPD52L1, TPM3, TPP1, TRAF5, TRIB1, TRIB2, TRIB3, TRIM13, TRIM38, TRIT1, TRNT1, TRPC4AP, TSC1, TSC22D2, TSC22D3, TSPAN6, TSPAN8, TSR1, TST, TTK, TXN2, TYRO3, TYW5, U2AF2, UBA52, UBE2C, UBE2D1, UBE4A, UBN2, UBOX5, UBTF, UCHL5, UGCG, UPF1, USP34, UTP3, UVSSA, VAMP5, VGLL2, VGLL4, VKORC1L1, VLDLR, VWF, WTAP, WWC3, WWP1, YES1, YIPF6, YOD1, YPEL5, YWHAQ, YY1, ZBTB10, ZFP2, ZKSCAN8, ZMYM5, ZMYND10, ZMYND19, ZNF157, ZNF189, ZNF354A, ZNF451, ZNF506, ZNF618, ZNF638

Column: NIHMS882515-supplement-Supp_Table_4.xlsx-GSEA_Genesets_Analyzed-PDHA1
Caption: to annotate differentially enriched biological pathways (Fig. 2b, c, Extended Data Fig. 4, and **Supplementary Table 4a–f**)
Genes (673): AAK1, AAMDC, ABAT, ABCA3, ABCB7, ABCB9, ABCC1, ABCC4, ABCE1, ABHD10, ACADS, ACADVL, ACOT7, ACOX1, ACTG1, ADAM12, ADAMTS12, ADAMTS13, ADCY3, ADCY7, ADIPOR2, ADM, AGFG1, AGL, AGMAT, AGO2, AHR, AIMP1, AIP, AKAP1, AKAP13, AKAP6, ALDH1B1, AMOTL2, ANAPC10, ANK3, ANKIB1, ANKZF1, ANXA5, ANXA6, AP2S1, APC, APH1A, APOC1, ARHGAP19, ARHGAP33, ARHGDIA, ARHGEF9, ARID4B, ARMCX3, ARPC3, ARSD, ASB9, ASF1A, ASH2L, ASPRV1, ASS1, ATF1, ATM, ATP11A, ATP2A2, ATP7A, B4GALNT1, BAALC, BAD, BAG2, BBOF1, BCAT1, BCL10, BCL2, BEX4, BIRC3, BIRC5, BIRC7, BMAL1, BMP1, BMPER, BMPR1A, BPNT1, BRD9, BRI3BP, BUB1B, BUD31, C6orf136, CAMSAP2, CAP1, CAPZA2, CARS1, CASP2, CBR3, CBX3, CCDC22, CCNB2, CCNG1, CD47, CD82, CD83, CDC25A, CDC26, CDC42, CDC42SE1, CDC45, CDCA7L, CDCA8, CDK2AP2, CDK6, CDKN1A, CDKN1B, CDR2, CDT1, CELSR2, CENPE, CEP41, CFLAR, CHD1, CHRNB1, CHST15, CIRSR, CITED2, CLCN5, CLIC4, CLIP1, CMC4, CNIH1, CNOT8, COA5, COG2, COL4A6, COPS6, COPZ1, COX15, COX6A1, CPD, CPSF6, CPTP, CRADD, CRYAB, CRYZL1, CSE1L, CSGALNACT1, CSNK2A1, CSPG5, CTH, CTNND1, CTNS, CUEDC1, CX3CL1, CYB561, CYB5A, CYBRD1, CYCS, DACH1, DAP3, DCAF10, DDR2, DDX20, DEGS1, DENND4C, DEPDC1, DFFA, DGKQ, DHODH, DHTKD1, DHX15, DIDO1, DIPK1B, DKC1, DLC1, DLGAP5, DMD, DNAJA2, DNAJB4, DNAJB6, DNAJB9, DNAJC18, DOCK6, DOLK, DPM1, DPM3, DSTN, DUSP16, DUSP9, DYNC2H1, DYRK3, E2F1, ECE2, ECHDC1, ECT2, EFHC1, EFHD2, EFNA3, EFR3A, EHBP1L1, EIF3F, EIF3K, EIF4A3, EIF5A, ELF1, ELK3, ELP2, ENO1, ENO2, ENTPD4, EPDR1, EPHA3, EPS15, ESPL1, ETNK1, EZR, F12, FABP6, FAF1, FAM110A, FAM229B, FBXO5, FDX1, FEN1, FERMT2, FEZ1, FGFR4, FH, FIGNL1, FKBP2, FKBP5, FMO4, FNTB, FOS, FOXO1, G3BP2, GALE, GALNT10, GAMT, GATM, GBF1, GDE1, GEMIN5, GINS3, GJA1, GK, GLA, GLMN, GLO1, GLOD4, GM2A, GMNN, GMPS, GNG11, GORASP1, GOSR2, GPHRA, GRAMD2B, GRB2, GSTO1, GSTZ1, GTF2I, GTF3A, H4C2, H4C3, HADH, HAPLN1, HAS3, HBE1, HCFC1, HDAC11, HELLS, HESX1, HFE, HLA-DMA, HNRNPR, HNRNPUL1, HOMER2, HOXD9, HS6ST2, HSCB, HSPA2, HSPD1, ID4, IDH2, IFI16, IFI44, IFNGR1, IFT88, IL17RA, IL18BP, IL4R, IL7R, IMP4, INHA, IP6K1, IP6K2, IPO7, IQGAP1, IRGQ, ITGAE, ITPK1, ITPR1, JUNB, KCTD10, KIF1C, KIRREL1, KIT, KLF4, KLF5, KLF7, KMT5A, KPNB1, KPTN, KY, LAMA2, LAPTM5, LGALS3BP, LGALS8, LIFR, LIPA, LLGL2, LMNA, LMNB1, LPL, LPP, LRRC59, LRRK2, LSM7, LTA4H, LTK, LUM, LYAR, MACIR, MADD, MAF, MAGEA6, MAML3, MAP1A, MAP1B, MAP1LC3A, MAP2K5, MAP3K20, MAP3K6, MAP4K3, MAPK1, MAPKAPK2, MBTPS1, MCM3, MED17, MEGF9, MGAT2, MICAL2, MICAL3, MID1, MIF, MITF, MKNK2, MNAT1, MND1, MOSPD1, MPV17, MRPL23, MRPL40, MRTFB, MSMO1, MSN, MSX1, MT1X, MTFP1, MYB, MYD88, MYL6, MYNN, NARS2, NCAPD3, NCBP1, NCOR2, NDC80, NDUFB5, NDUFS1, NDUFS3, NELFA, NFAT5, NFATC2, NFATC3, NFIA, NFIB, NFKB2, NFRKB, NIFK, NLK, NLRX1, NME1, NMT2, NNT, NOP2, NOP58, NOTCH3, NR0B1, NR1H3, NR6A1, NRP2, NSFL1C, NUP155, NUP214, NUP85, NUP93, NUPR1, OAS1, ODC1, OLIG2, OSR2, P4HB, PABPC1, PAFAH1B2, PAIP1, PARD6A, PARP6, PASK, PBXIP1, PCCB, PCK2, PCLAF, PCNA, PCOLCE2, PDE4DIP, PDGFA, PDGFC, PDLIM1, PDZD11, PER1, PER2, PER3, PERP, PEX1, PEX16, PFKP, PGM3, PGRMC1, PGRMC2, PHB1, PHF5A, PHGDH, PHKA1, PIAS1, PIERCE1, PIGQ, PIM1, PITPNC1, PKD2, PKNOX1, PLCE1, PLEK2, PLK1, PLOD1, PLOD2, PLP2, PLTP, PMP22, PMPCA, PNMA1, PNRC1, POLE3, POLQ, POLR1B, POLR1E, POLR2B, POPDC1, POU4F1, PPIA, PPID, PPP1R10, PPP1R7, PPP2CB, PPP2R5D, PRDX1, PRDX4, PRIM1, PRKCI, PRPF19, PRPF3, PSMB7, PSMD13, PSME1, PTP4A2, PTPN13, PTPRF, PTPRO, PTTG1, PXN, RAB23, RAB35, RAB6B, RABGAP1, RABL2B, RAC1, RACGAP1, RAD54L, RAPGEF2, RAPGEF6, RBFOX2, RBM17, RBM6, RBM8A, RBMS1, RBX1, RDH11, REEP6, RGS3, RHOQ, RNF44, RNH1, RPL18, RPL24, RPL27, RPL3, RPL37, RPL5, RPL7, RPL9, RPN1, RPP21, RPS27A, RPS29, RPS6KA3, RPS7, RRAGC, RRBP1, RRS1, SAT1, SC5D, SDC1, SDC2, SELENOP, SFRP1, SGK1, SH3BP4, SHC3, SHROOM1, SIAH2, SIRT2, SLC16A1, SLC1A5, SLC23A2, SLC25A10, SLC25A19, SLC26A4, SLC2A1, SLC30A5, SLC35B3, SLC35G2, SLC39A11, SLC46A3, SLC47A1, SLC5A3, SLC67A2, SLIT1, SLIT2, SMARCA1, SMARCA5, SMARCB1, SMS, SNRNP40, SNRPD1, SNX2, SOD2, SORL1, SOS2, SP3, SPC25, SPDL1, SPON2, SQLE, SQSTM1, SRC, SREBF1, SRF, SRGN, SRSF11, SRSF8, SSR4, SSRP1, ST6GAL1, STAT1, STK36, SURF4, SUZ12, TAF1, TAF1B, TAF6, TAX1BP1, TBC1D2, TBCB, TCAF1, TCIRG1, TDG, TEAD4, TFDP2, TFG, TGFB2, TIA1, TLE3, TMEM109, TMEM176B, TMEM220, TMLHE, TMPO, TNFAIP6, TNFSF13, TNPO2, TNRC6A, TOB2, TOM1L2, TOMM40, TOR1B, TOR2A, TPI1, TPM2, TPM3, TPM4, TPT1, TRA2B, TRAPPC5, TRIAP1, TRIB1, TRIB2, TRIM22, TRIP13, TRMT10B, TRPT1, TSC1, TSC22D4, TSPAN15, TUBB2B, TXNL4A, TYMS, U2AF2, UBA1, UBE2J1, UBE2S, UBE2V2, UCK1, UCN, UGCG, UHMK1, USP3, USP33, USP37, VANGL2, VCP, VHL, VPS13A, VPS13D, VPS26B, WDR20, WDR54, WNT3, WSB1, WWC1, XBP1, XPC, XRCC6, XRN2, YJU2B, YTHDC1, YWHAQ, ZBTB38, ZC3H14, ZFP36L1, ZMYM4, ZMYND8, ZNF493, ZNF511, ZNF521, ZNF574, ZNF593, ZNF770, ZSWIM6, ZWILCH

Column: NIHMS882515-supplement-Supp_Table_4.xlsx-GSEA_Genesets_Analyzed-COX6B1
Caption: to annotate differentially enriched biological pathways (Fig. 2b, c, Extended Data Fig. 4, and **Supplementary Table 4a–f**)
Genes (670): AAGAB, AAMP, ABCB6, ABCC1, ABL1, ABRAXAS2, ACAD8, ACAN, ACAT1, ACAT2, ACSL4, ACTN1, ADAP1, ADGRB2, AFF1, AGAP1, AHNAK, AHR, AKR1B1, ALDH2, ALDH3A2, ALG14, ALX3, ANGPT1, ANGPTL4, ANKRD13A, ANKRD36B, ANLN, ANP32B, ANXA2, ANXA5, ANXA7, AP3D1, APLP1, APOC2, APOLD1, APP, ARAP2, ARHGEF12, ARHGEF6, ARL6IP6, ARPC1A, ARSB, ARSI, ASAP3, ASB9, ASNS, ATF5, ATG2A, ATP1B1, ATP2B1, ATP2B4, ATP5F1C, ATP5MC1, ATP6V0B, ATP6V0E1, ATP6V1H, ATXN7L3B, AZGP1, B3GALNT2, BAG2, BAG6, BARD1, BAX, BBOX1, BCAP31, BCAR3, BCL2, BCL6, BIRC6, BLCAP, BRAF, BRSK2, BSG, BTD, BTG1, BUB1, BUB1B, C12orf75, C1GALT1C1, C1R, C2CD5, C2orf72, C3orf52, CA5B, CACNA2D1, CALU, CAMKK1, CAPZA1, CARD8, CASP6, CASP8AP2, CCN2, CCNA2, CCNG2, CCNJ, CCP110, CCT4, CCT5, CD164, CD55, CD9, CD99L2, CDC25C, CDC45, CDK1, CDK18, CDK5, CDK5R1, CDKN2A, CDKN2AIP, CDKN3, CDS2, CEBPB, CEBPG, CELF1, CENPF, CENPV, CEP192, CEP43, CERS6, CFL1, CGRRF1, CHMP1A, CHN1, CIB1, CIRBP, CISD3, CKS2, CLIC4, CNOT9, COL16A1, COL18A1, COMMD4, COPS3, COPZ1, COQ9, CPEB3, CPSF3, CREBRF, CREM, CRYGS, CSAD, CSGALNACT1, CSNK2A1, CSRP2, CTSD, CYB5R3, CYP27B1, CYP51A1, CYTH3, DBT, DCUN1D5, DDIT4, DDX23, DDX3X, DEAF1, DEK, DENND3, DHRS2, DICER1, DIS3, DNAJB4, DONSON, DOP1B, DPM2, DPY19L2, DRAP1, DSCC1, DYRK2, E2F1, EDARADD, EDEM1, EGLN3, EGR1, EGR2, EHD3, EIF1AX, EIF3G, EIF5B, EIF6, ELL3, ENG, ENO3, EPB41, EPB41L2, ERCC1, ETF1, ETS2, EXOC4, EXOSC8, EZH2, F3, FAAP20, FAM114A2, FAM20C, FAM89B, FBRSL1, FBXO32, FEN1, FERMT2, FHIP1B, FHOD1, FKBP5, FKBP9, FLII, FOS, FRYL, FSCN1, FST, FUT4, FZD7, GABARAP, GALK2, GALNT10, GALNT7, GAPDH, GATB, GATM, GBA1, GCH1, GCLC, GEN1, GFRA3, GGA1, GID8, GLO1, GLT8D1, GLYCTK, GOLGB1, GORAB, GOSR2, GPLD1, GPSM2, GRB10, GRB14, GRN, GRTP1, GSE1, GSK3B, GSN, GSTA1, GSTM2, GTPBP4, H1-0, H1-10, H2AZ1, H2BC11, H2BC21, HAUS6, HCCS, HDAC1, HDAC10, HEATR1, HEXB, HLA-DMB, HLA-DPA1, HLA-DPB1, HNRNPC, HPCAL1, HSDL1, HSP90AA1, HSPA4, HSPE1, ID3, IFIH1, IFIT1, IFITM2, IFNGR1, IFT25, IL13RA1, IL27RA, IMPA2, INPPL1, IP6K2, IRAK4, ISG20L2, ITGA1, ITGAE, ITGAV, ITPKC, JARID2, JPT1, JUNB, KAT2B, KCNC4, KDSR, KIAA0930, KIF11, KIF22, KIF23, KLHDC8B, KPNA2, KYAT1, LAMC1, LAMC3, LAMP2, LARP6, LCA5L, LGALS3BP, LHPP, LIG4, LIMCH1, LIMS1, LMAN2, LMTK2, LOX, LRIG2, LRP2, LSM2, LUC7L3, LYAR, LYN, LYPD3, MAD2L1, MAF1, MAGED2, MANF, MAP3K20, MAP3K5, MAP4K1, MAP4K2, MAP4K4, MAPK13, MAPKAPK3, MAST3, MAT2A, MAT2B, MBLAC2, MBNL2, MCL1, MCM3, MCM3AP, MCM5, MCM6, MCUB, MED24, MED26, MELK, MEST, MGAT4B, MKI67, MLX, MMP2, MND1, MOCS2, MORC3, MPZL1, MR1, MRPS12, MRPS7, MT1A, MT1F, MTAP, MTCH1, MTHFD1, MXD3, MYBL2, MYCL, MYEF2, MYO10, MYO1E, MZT1, NANOS1, NCAPG, NCOA3, NCR3LG1, NDE1, NDRG1, NDST2, NDUFA3, NDUFAF1, NDUFS1, NDUFS4, NEK2, NFKB2, NFKBIA, NHERF1, NHSL3, NINJ2, NLK, NOB1, NOD2, NOP16, NOTCH2, NOTCH4, NOVA1, NPAT, NPLOC4, NPR2, NR1H3, NR5A2, NT5DC1, NUDT11, NUDT4, NUP214, NUP58, NUSAP1, NXF1, OBSL1, OCLN, OGG1, OPLAH, OPN3, OPTN, OSBPL1A, OSBPL3, OSER1, OTUB2, OTULINL, PA2G4, PAAF1, PABPC1, PAGR1, PALM2AKAP2, PALS1, PANK4, PAPOLA, PBK, PBX1, PC, PCF11, PCK2, PCOLCE, PDCD6, PDGFRA, PDLIM1, PEX1, PEX19, PGF, PHC2, PHF11, PHF20, PHYH, PIGA, PIGK, PIGS, PIGV, PIM1, PKNOX1, PLEC, PLEKHF1, PLK2, PLK4, PLOD3, PLPP1, PLPP3, PMM2, PMP22, PNP, POR, PPP3CA, PRIM2, PRKCA, PRKCI, PRKDC, PROS1, PRP4K, PRPS1, PRR13, PSAP, PSD3, PSMA4, PSMC3IP, PSME1, PSME2, PTPA, PTPN11, PTPN9, PTPRA, PTPRD, PTPRG, PXK, PYCARD, PYGB, RAB2A, RAB5IF, RABAC1, RABGGTA, RAF1, RALGDS, RAN, RARS1, RASSF4, RAVER2, RBIS, RBL2, RDH11, RER1, RFT1, RGMB, RGS16, RGS9BP, RHOB, RHOC, RIOK3, RIPK2, RNF121, RNF125, ROCK1, RPA3, RPL18A, RPL30, RPL36, RPL38, RPL5, RPLP0, RPP14, RPP30, RPS15A, RPS6KA5, RPS6KB2, RRAS, S1PR2, SAC3D1, SAMHD1, SAT1, SCAMP2, SCD, SCUBE1, SDC4, SDHA, SDHC, SEC13, SEC14L2, SEC22C, SEMA5A, SEPHS1, SERINC1, SERINC5, SERPINB8, SERPINF1, SERPINH1, SF3A2, SGCB, SGCE, SGPP1, SHOX2, SIKE1, SIRPA, SLC22A23, SLC25A19, SLC25A4, SLC29A3, SLC2A4, SLC35B1, SLC35D1, SLC66A3, SLC7A1, SLIRP, SLPI, SMARCA1, SMARCA4, SMG1, SMIM14, SMOC2, SNX9, SOCS2, SOCS3, SON, SORD, SOX1, SOX4, SPAG4, SPATA24, SPRTN, SQLE, SS18, STARD4, STUB1, SUMO1, SUPT4H1, SUPT6H, SYDE1, TADA3, TAF5, TAF9, TAOK1, TBC1D24, TCEAL1, TCF25, TCN2, TECR, TEDC1, TGFB2, TIA1, TIAL1, TIAM1, TIMM10, TIMP1, TIMP2, TJP1, TK2, TLE3, TLE4, TLN1, TM2D2, TMBIM6, TMED10, TMEM116, TMEM47, TMOD1, TMTC4, TNFAIP6, TNFAIP8, TNFSF12, TOMM20, TOR3A, TP53I11, TP53I3, TPT1, TRA2A, TRAPPC14, TRIOBP, TRIP11, TRIP4, TRIP6, TRPC1, TSEN54, TSPAN4, TTYH1, TUBD1, TUFT1, TWSG1, TYR, TYRO3, U2AF1, UBA1, UBA7, UBE2D1, UBE2D3, UBE2G2, UBE2L3, UBE2N, UBE4B, UBR7, UBTF, UFD1, UPF2, UQCRC2, URGCP, VAMP8, VAPB, VCL, VCP, VPS35, WASF3, WWP1, XRN1, YARS1, YBX3, ZBTB7A, ZC3HAV1, ZDHHC20, ZFTA, ZIC1, ZMYM6, ZNF143, ZNF202, ZNF318, ZNF415, ZNF443, ZNF451, ZNF571, ZNF711, ZNF768, ZNFX1, ZNHIT1, ZNHIT3, ZPR1

Column: NIHMS882515-supplement-Supp_Table_4.xlsx-GSEA_Genesets_Analyzed-ATP1B3
Caption: to annotate differentially enriched biological pathways (Fig. 2b, c, Extended Data Fig. 4, and **Supplementary Table 4a–f**)
Genes (677): AAAS, ABCE1, ABCF2, ABHD2, ACADSB, ACADVL, ACD, ACOT9, ACTR10, ACYP2, ADAMTS3, ADGRB3, AFTPH, AGO1, AHCYL2, AIMP1, AK4, AKAP9, AKT1, ALDH6A1, ANG, ANGPTL4, ANP32A, ANP32E, ANXA1, ANXA4, AP2M1, AP3B1, AP3D1, APAF1, APBB1, APC, APEX1, APLP1, ARF5, ARGLU1, ARHGAP27, ARID1A, ARID5B, ARNT, ARRB1, ASF1B, ASPH, ASPM, ATF7IP, ATP11A, ATP1B2, ATP2A2, ATP2B4, ATP5PO, ATP7A, ATP7B, B3GNT7, B4GALT5, BCAT2, BCCIP, BCL10, BCL6, BHLHE40, BIRC5, BLTP1, BMPR1B, BNIP3L, BRCA2, BRIP1, BTN2A2, BTRC, C11orf58, C19orf12, C1QL1, C2, CAB39, CABLES1, CAPN3, CAPZA2, CAPZB, CARD10, CBX3, CBX5, CBX6, CCDC85B, CCNE1, CCNF, CD81, CDC14A, CDC20, CDC25B, CDC25C, CDC42SE2, CDC50A, CDC73, CDCA7, CDCA7L, CDK1, CDK13, CDK2, CDK20, CDK2AP2, CDKL3, CDKN2A, CDKN2B, CDKN3, CDYL, CEBPD, CENPK, CEP83, CEPT1, CFAP20DC, CFLAR, CHEK1, CIRSR, CIT, CLCN3, CLCN4, CLSTN1, CNOT7, CNTNAP1, COG2, COL3A1, COLGALT1, COMT, COPZ2, COQ2, CPM, CPT1A, CRADD, CREB3L2, CREM, CRY1, CRYM, CTCF, CTSC, CTSD, CTSH, CYB5R4, CYC1, CYFIP1, DAB2, DAP, DCLRE1C, DDIT3, DDX1, DDX19B, DDX39A, DFFA, DGKA, DHX40, DLGAP4, DNAJA1, DPM3, DRAM1, DTX3, DUSP1, DUSP5, DYNLT2B, DYRK2, DYRK3, ECT2, EDRF1, EFEMP2, EGR1, EHD1, EIF2S3, EIF3H, EIF4B, EIF5, ENTPD4, EP300, EPB41L4B, EPHB2, EPHX1, EPS8, ERH, ERI3, ERP44, ERRFI1, ETFDH, EVL, EXOSC4, EXOSC9, FAH, FAM120A, FBXO11, FBXO46, FEZ1, FKBP5, FLNA, FNTA, FRMD6, FRS3, FSCN1, FUBP1, FUS, FXR1, FYN, FZD5, GABRQ, GADD45B, GADD45G, GALK2, GALNT7, GAS1, GASK1B, GBP1, GCA, GET3, GFUS, GIMAP5, GJA1, GLA, GMFG, GMNN, GNA11, GNA13, GNRH1, GPHRA, GPR21, GRB2, GREB1, GSTM4, GSTT1, GTF2E2, GYS1, H1-10, H2AZ1, H4C3, H6PD, HADHB, HAUS2, HEBP2, HELQ, HEY1, HID1, HIF1A, HLA-DPA1, HMMR, HNRNPA1, HNRNPAB, HPS1, HSP90AA1, HSP90AB1, HSP90B1, HSPA2, HSPBAP1, ICAM2, IDH3G, IFI30, IFIT3, IFNAR2, IFRD1, IFT25, IFT80, IGF1R, IKBKE, IKBKG, IL13RA1, IL18BP, IL6ST, ILF2, IMPA2, IP6K2, IPO7, IRF2, IRF7, ISG20, ITGA2, ITGB3, ITGB5, JPT1, KATNA1, KATNBL1, KAZN, KCNB2, KCNJ8, KDELR3, KIAA0232, KIAA1143, KICS2, KIF14, KIF22, KLHL2, KMT2A, KNL1, KNTC1, KPNA2, LGALS3BP, LIFR, LIG1, LIMA1, LPCAT1, LPIN1, LRBA, LSR, LTA4H, LTBP3, MACO1, MADD, MAF, MAGEA12, MAGIX, MANF, MAOA, MAP2K4, MAP4, MAP4K5, MAPK8IP3, MCM8, MCTS1, MED1, MED27, MED28, MED30, MEST, MICAL1, MICU2, MIEF1, MINDY1, MIS18BP1, MNS1, MORC3, MORC4, MPP2, MRI1, MRPL10, MRPL42, MSI2, MTAP, MUL1, MXRA7, MYADM, MYD88, MYDGF, MYLIP, MYO10, NAA35, NANOS1, NAT14, NCAM1, NCBP1, NCK2, NDC1, NDRG1, NDUFB2, NDUFB3, NDUFB6, NELFE, NGRN, NIBAN1, NID1, NINJ2, NIP7, NIT1, NLK, NME2, NMNAT3, NMT1, NNT, NOAZFP, NOL3, NOP14, NPLOC4, NPM1, NPNT, NR1D2, NR2C2AP, NR2F6, NR4A2, NSG1, NSUN4, NT5C, NT5DC3, NUDC, NUP155, NUPR1, OLIG2, OR3A1, ORC1, OSGIN1, OTUD4, PAAF1, PAPOLA, PC, PCDHAC2, PCGF5, PDCD1LG2, PDCD5, PDCD7, PDHX, PDK1, PDK3, PDPK1, PEX14, PFKM, PGK1, PHB2, PHIP, PICALM, PIGF, PIK3CA, PIK3R1, PIMREG, PKIG, PKM, PLAAT1, PLD2, PLEC, PLEKHG5, PLEKHO2, PLIN5, PLPP3, PODXL, POLA1, POLD4, POLE, POLE2, POLE4, POLR3K, POM121, POR, POSTN, POT1, PPARGC1A, PPP1R10, PPP2R1A, PPP2R5B, PPP3CB, PRDM15, PRIM1, PRIMA1, PRKACA, PROS1, PRPF18, PRPF40A, PRPS1, PRPS2, PRSS12, PSMD9, PSME2, PSMG4, PTK7, PTPN12, PTPN2, PTPN3, PTPRE, PXMP4, QKI, QRSL1, QSOX1, RAB11A, RAB20, RAB22A, RAB38, RAB5A, RAD21, RAD23A, RAD23B, RAD51AP1, RAI14, RALA, RARRES1, RARRES2, RASD1, RASL11B, RBKS, RBM4, RBP1, RELA, RERE, REV1, REV3L, RFC3, RFX5, RGS5, RHOF, RIMOC1, RIMS2, RIMS3, RNASEH2A, RNF14, RNF4, ROBO1, RPAIN, RPL10A, RPL14, RPL18, RPL19, RPL26, RPL36, RPS4X, RPS6KA4, RRP7A, S100A1, S100A11, SAMM50, SARNP, SASS6, SAV1, SCAMP1, SCARB2, SCN1B, SCYL3, SEC23A, SELENOS, SEMA4F, SERINC3, SERINC5, SERP1, SETD7, SGSH, SH2B2, SH3TC1, SHCBP1, SHMT2, SIN3B, SIRT5, SKA3, SKIL, SKP2, SLBP, SLC25A13, SLC25A42, SLC25A5, SLC2A6, SLC30A5, SLC35C1, SLC38A10, SLC38A6, SLC43A3, SLC4A11, SLC52A2, SLC6A6, SLC6A8, SLIT2, SMAD1, SMAD4, SMARCD2, SMARCE1, SMC1A, SMG6, SMNDC1, SMPD1, SMPDL3B, SNRPG, SOD1, SOD3, SOX12, SOX4, SP100, SPATS2, SPHK2, SPOPL, SPP1, SPTBN2, SQSTM1, SRD5A3, SRF, SRM, SRP14, SRPRA, SRSF1, SSBP4, SSH1, SSPN, SSR2, ST3GAL2, ST3GAL6, STIP1, STK11, STK38L, STOML1, SUN2, SUPT4H1, SUPT5H, SYNJ2BP, SYT11, TAF3, TAF8, TARBP2, TCEA2, TCFL5, TCIRG1, TECPR2, TFB2M, TFDP1, TGFB2, TGFBR2, TGOLN2, THUMPD1, TIAL1, TIAM1, TIMCC, TIMM13, TJP1, TKT, TMC6, TMCC2, TMED4, TMED5, TMEM126A, TMEM259, TMEM47, TNC, TNFAIP3, TNFRSF19, TNPO1, TNPO2, TNS1, TNS3, TP53, TPD52, TPRKB, TPX2, TRAF7, TRIL, TRIM25, TRIM27, TRIO, TRMT1L, TSLIG2, TST, TTC1, TTK, TTLL1, TUBA1A, TUBB2A, TUBB4B, TYSND1, UBC, UBE2A, UBE2D2, UBE2M, UBE4A, UBE4B, UCK2, UCKL1, UGCG, UHRF1, UNC93B1, UQCRC1, UROD, USP51, UTP6, VCL, VDR, VEZT, VHL, VPS53, WDR31, WFDC1, WLS, XPO1, XPO7, XRCC3, YBX3, YKT6, YWHAH, ZBTB14, ZBTB20, ZBTB3, ZBTB42, ZCCHC24, ZEB1, ZFAND1, ZFP64, ZKSCAN5, ZMYM4, ZMYND19, ZNF146, ZNF256, ZNF281, ZNF443, ZNF546, ZNF593, ZNF7, ZNF704, ZNF770, ZNF841
